Gene lists read by software from the paper's tables and supplementary files (Rummagene). Names were converted to human gene symbols, whatever the organism studied; row order is not kept.

Genes (8): ALDH7A1, TXNRD1, PTGR1, MECR, QDPR, SOD2, TXNRD2, FASN
Column: mbrc-4-093.nxml--Gene
Caption: enzymes. Corresponding genes as well as the involved pathways and reactions are shown in **Table 3**  First 11 hub enzymes of the enzyme networks with corresponding reaction informationSOD2CYP2D14GGCX GCALDH7A1MECRQDPRFASNTXNRD2TXNRD1PTGR1

Paper: PMC5019301
